Paper: PMC12268103
Source: Rummagene, which extracts columns of genes from supplementary tables. Genes are given as human symbols even where the study used another organism, and not in the table's order.

Column: mmc1.pdf-0-CLU
Genes (26): ANXA1, BASP1, CCL5, CD24, CD79B, CD8A, CD8B, F13A1, FOLR2, FSCN1, GNG11, GZMH, IFI44L, IFIT3, IGFBP7, KRT14, KRT19, LAMP3, LTB, MS4A1, SELENOP, SLC29A1, SPARCL1, STAB1, STAT1, WFDC2

Column: mmc1.pdf-1-STAT1
Genes (5): CD209, F13A1, FOLR2, MRC1, SELENOP

Column: mmc1.pdf-2-SEPP1
Genes (17): CD209, F13A1, FOLR2, GNLY, GZMB, H4C3, HMGB2, HMGN2, HPGDS, KLRC1, MRC1, MS4A2, NKG7, S100A9, TPSAB1, TUBA1B, XCL1
